Paper: PMC9534669
Gene lists read by software from the paper's tables and supplementary files (Rummagene). Names were converted to human gene symbols, whatever the organism studied; row order is not kept.

Column: CMMM2022-4338260.nxml--Gene
Caption: as Figure 3. The topological characteristics of these 51 core targets were shown in **Table 2**  Topological parameters of FG-active ingredient-target-AIC networkSTAT3HSP90AA1TP53AKT1SRCMAPK1EP300PIK3CAESR1EGFRCTNNB1FOXO3FOSMYCFOXO1CAV1HIF1AMAPK8RAC1EDN1MAPK14VEGFATNFRXRAEGFMDM2CXCR4PPARACASP3AGTBCL2INSIL1BABL1CXCL8PTENIL2IGF1CDK2CATMMP2BRCA1CSF2ATMADRBK1HSPA1APOMCFGFR3BAXMCL1SOD2
Genes (51): ABL1, AGT, AKT1, ATM, BAX, BCL2, BRCA1, CASP3, CAT, CAV1, CDK2, CSF2, CTNNB1, CXCL8, CXCR4, EDN1, EGF, EGFR, EP300, ESR1, FGFR3, FOS, FOXO1, FOXO3, GRK2, HIF1A, HSP90AA1, HSPA1A, IGF1, IL1B, IL2, INS, MAPK1, MAPK14, MAPK8, MCL1, MDM2, MMP2, MYC, PIK3CA, POMC, PPARA, PTEN, RAC1, RXRA, SOD2, SRC, STAT3, TNF, TP53, VEGFA
